Source: Rummagene, which extracts columns of genes from supplementary tables. Genes are given as human symbols even where the study used another organism, and not in the table's order.

Genes (13): UBA7, ACKR2, C7, C4A, C3, DIO2, C6, C2, C5, CENPX, C9, MAB21L3, USE1
Column: v1.xml-Table_2-Peak

Paper: PMC3144547
